Paper: PMC9905041
Gene lists read by software from the paper's tables and supplementary files (Rummagene). Names were converted to human gene symbols, whatever the organism studied; row order is not kept.

Column: main.nxml--ID
Caption: **Table 3**  HLA class I and II alleles of the turner syndrome volunteersGeneHLA-AHLA-BHLA-CHLA-EHLA-GHLA-DRB1
Genes (6): HLA-C, HLA-E, HLA-DRB1, HLA-B, HLA-G, HLA-A
